Source: Rummagene, which extracts columns of genes from supplementary tables. Genes are given as human symbols even where the study used another organism, and not in the table's order.

Genes (10): ABCC3, ABCC2, ABCC5, ABCB1, SLCO1B1, ABCC1, SLCO1A2, ABCG2, ABCC4, SLCO1B3
Column: fphar-08-00887.nxml--HGNC
Caption: Table **6**  Membrane transporters of bilirubin and its conjugatesSLCO1A2SLCO1B1, SLCO1B3, SLCO1B7SLCO1B1SLCO1B3ABCB1ABCC1ABCC2ABCC3ABCC4ABCC5ABCG2

Paper: PMC5723324
